Paper: PMC7585942
Source: Rummagene, which extracts columns of genes from supplementary tables. Genes are given as human symbols even where the study used another organism, and not in the table's order.

Column: mmc6.xlsx-Primers_for_RBM10_mutations-RBM10_genomic_mutation_screening
Genes (10): F9, F12, F8, ATP5PF, F11, F7, F2, F5, F3, F10

Column: mmc4.xlsx-RBM10_KD-Unnamed_3
Genes (205): GNL3L, TMEM18, GNPDA2, CYTH1, PODXL, PHF6, TANC2, CLINT1, LRSAM1, MACROH2A1, HFE, ADAM10, NFE2L1, COPS7B, RWDD3, CTIF, RAB28, GATAD2A, PATZ1, LRR1, CENPI, PLCB4, PPT2, MKKS, ZNF33A, EEF1D, ENC1, CEP295, SLC10A3, CHFR, BUB3, HLTF, FBXO4, SLC37A2, FAM156B, MYL6, RNH1, EIF4A2, RRM1, TMEM68, TM7SF3, CEP43, ZRANB2, PIDD1, MOSPD1, MARK3, BTD, CDK8, SEC24C, LAS1L, TNRC6A, SKP1, IFI27L1, DPH3, CEP164, B4GALNT1, ANLN, ROBO3, DXO, VCL, CYREN, RCOR3, CLK2, TASOR2, ITGA6, KLHL12, RPSA, BCL2L1, APLP2, KDM5A, CYB561D2, ETNK2, CD44, PINK1, TRIP6, SAMD8, SLC29A2, PLEKHM2, ARHGAP17, DAG1, DNM2, FMR1, SLC20A2, DNM1L, TSEN15, MIER1, EME1, NDUFAF7, REV3L, TNC, NBPF8, MRM2, LIPA, TMBIM1, PIKFYVE, FDPS, FLNB, EIF1AD, PSMG1, RNF41, RXRB, LUC7L3, MFF, SEPTIN10, AGAP3, TSC22D4, ZBTB38, UBR2, TCF3, CD164, APP, ERBIN, STARD3NL, IGSF3, EMSY, HSF2, TRIM26, FHIP1B, MAP3K8, SYTL2, HECTD1, SAT1, PI4KB, SCN5A, SEC22C, EHMT1, RPP25L, MPPE1, MPHOSPH8, XIAP, SRGAP2, CCNQ, PUM1, LMO7, OSTC, SUPT5H, MPHOSPH9, PAM, ARGLU1, MYBL1, ZNF263, GLMP, DYRK1B, AGFG2, MTMR3, TRAPPC3, SORBS3, PHACTR2, STING1, SLC39A1, MICAL2, QKI, YPEL5, CALHM2, EPSTI1, PPP1R3F, TKT, PML, HIPK3, PCM1, CFLAR, CNPY3, VCF1, CEP83, SETX, KIAA1217, MDM2, PHF21A, FAHD2A, ACP1, CHRDL1, BPTF, NUMB, ANKRD26, TRIM65, RECQL, CNOT8, PILRB, PRXL2B, CEP78, POFUT2, EIF4H, DNAJB5, CNTROB, SLC35D2, WNK1, UQCRB, ANP32E, FAM133B, HLA-B, NUP62, RHBDD2, TET2, OPTN, SRSF10, BRPF3, SREK1, MEF2A, ZBED11, DYSF, TTC14, ZFYVE27, CGGBP1, MGLL, RELL2

Column: mmc4.xlsx-RBM10_OE-Unnamed_3
Genes (386): TJP1, SERF2, DNM2, CDIPT, CSF2RA, SMG7, TRPT1, ATG16L1, VEGFA, NUSAP1, TROAP, CFLAR, TRMU, PMPCB, DNAJC5, ZNF691, HECTD1, TMEM139, LMO7, CUL3, RNMT, TMEM205, EP400, TAX1BP1, SGSM3, SLC20A2, ADGRF1, QKI, NONO, YDJC, EHF, CDC25B, AP2B1, CARS1, KCNC4, NAT1, INO80E, WNK1, NR1H3, PHF21A, VEZT, MRPS25, RNPC3, DUSP28, FSAF1, ANLN, TBC1D7, TMEM132A, GOSR1, RBM38, TANK, GRINA, RPL7L1, RAB34, RPL10, PLSCR1, ABLIM1, DAB2IP, SH3D19, ZFP62, METTL23, EML3, PPARD, BUB3, CANT1, RCE1, ZNHIT1, ABHD11, ARFIP1, MVD, PPIL2, TOPORS, PIP5K1A, CCNL2, LTAP1, PCK2, RALY, BAX, SUMF2, TTPAL, ST6GALNAC4, WSB1, TMEM69, DPH2, STX18, TATDN2, EPHA1, EIF3F, CYB561D2, HNRNPH1, APEH, BAG6, MUS81, JMJD8, EMSY, HES4, LPIN1, FNBP1, GAS2L1, TCEAL9, LRRC14, LAMB2, ACP1, GTSE1, PTK2, ZNF789, TDP1, FLAD1, PRKCSH, FBXO22, ASAP2, RNH1, CAST, WDR13, PITHD1, TCIRG1, PI4KB, ZDHHC20, METTL22, CALD1, ZNF263, RLIG1, PPP2R5D, SBF1, CCNT2, RBBP5, ARFRP1, OS9, BICD2, SUCO, EPB41L2, INSIG1, BRPF3, AP1M2, NKX2-5, DPAGT1, VCF2, TRIM33, LUC7L, NOL8, TMEM11, SRRM1, ANKRD49, PCBP2, SLFN12, NDUFV1, MAP7D1, LETMD1, EPHB4, TFDP2, ENAH, PIEZO1, KCNMA1, PVR, APH1A, STX10, MARCHF7, TSPAN1, PNPO, YAP1, SUV39H2, ZNF317, RAB11FIP1, IMPDH2, NDUFV3, TPD52L1, FUBP1, HAUS3, MATR3, SMN1, TNK2, MELK, MPDU1, SRSF10, KDM5A, HMGN3, CD44, PAPOLA, MROH6, LITAF, SKA3, CTNND1, MDFI, MIEF1, MRPL33, PRUNE1, ACADM, WDR45, ZNF205, TPM3, PICK1, BPTF, TM4SF19, STARD3, PCM1, AKAP17A, YBX3, DBF4B, ELK3, TIAL1, PIP4K2C, ZNF207, CFAP68, RAC1, LARP4, TRIQK, PTBP1, PPHLN1, PIMREG, FBXW5, LRRC42, MAD1L1, SLC3A2, RNF40, LSR, INCENP, PRDX5, R3HDM1, UNKL, TARBP2, RABGGTB, GINS3, PPP4R1, ZNF707, NVL, ZNF614, ALDH3A1, MPRIP, MARK2, MPZL1, ZNF638, MTX1, TYMS, EIF2B5, PLAU, SHMT2, EIF4H, MORF4L2, DROSHA, CD46, CTNNB1, PPP4C, EPB41L1, PUF60, HSPA8, ATXN2L, MAST4, NAA38, VTI1A, SLU7, SYNRG, EXO1, URI1, EPHB6, SPSB3, RPL41, ANO1, PPT2, PDLIM7, BLTP1, SPOUT1, ZNF140, LARP1, GTF3A, RNPS1, USP8, RIF1, SYNE2, SPINT1, MYO6, TELO2, PAK4, CDCA2, PACRGL, LAMA5, SEC24C, MEF2D, RBM19, CHD4, ZNF528, HIF1A, PCNP, DNM1L, USO1, ADIRF, SIRT5, KLC1, DDX42, PYCR1, ADAM15, IL15RA, ACADVL, SUN1, ZNHIT3, FLNB, KLC2, CARD19, DTYMK, MYL6, ELMOD3, MEF2A, ZNF512, BCL9, TCAF2, TIMMDC1, POMT2, RRBP1, CTTN, RBBP8, LAMTOR2, SEMA3B, EXTL2, PDHA1, COPS7A, CLINT1, MLEC, MLPH, PLEKHM2, TFAM, TES, AP1G2, FHOD3, DDR1, SIRT7, FASTK, PNISR, ENTPD6, LUC7L3, DIAPH1, ITGA6, SPG21, RPS9, HSF1, TRIP6, BMAL2, HMMR, PTPRF, RECQL, TNIP1, RBM26, MYC, BTN2A1, SRPRA, DRC4, PSMG1, PTPA, CDK2, PFN2, MICAL2, RARG, SULF2, ESRP1, HARS2, GRAMD1A, ANKZF1, FGFR1OP2, TBC1D23, OGDH, SUMO1, IP6K2, MYEOV, MRPS18C, CABIN1, APLP2, SETD5, TPD52L2, CNOT6, GMPR2, SECISBP2, ATP5F1C, TCERG1, ARMC8, DGUOK, EXOSC2, DAG1, ELK1, DMPK, SUPT5H, NDUFA3, HM13, CKLF, ZNF770, CELF1, GOLGA4, FUS, MAPK13

Column: mmc5.xlsx-RBM10_KD_upregulated-Supplementary_Table_S5_RBM10-mediated_gene_expression_changes_in_BEAS-2B_and_PC9_cells_Cutoff_P_0_05_log2FoldChange_1_KD_knockdown_OE_overexpression
Genes (10): DPP4, COL4A1, CDK14, GANAB, TPM4, LAMA4, OGFR, PIR, NOLC1, LRRN2

Column: mmc5.xlsx-RBM10_OE_upregulated-Supplementary_Table_S5_RBM10-mediated_gene_expression_changes_in_BEAS-2B_and_PC9_cells_Cutoff_P_0_05_log2FoldChange_1_KD_knockdown_OE_overexpression
Genes (187): NLRC4, ZNF460, LEKR1, MYH10, AMPD1, EYA1, KRT9, SLC16A4, OLFML1, MUC16, KCNJ12, TMPRSS11F, ALPG, RAB6B, CD55, SORBS2, AGR2, PKD1L2, ETFBKMT, NNAT, TMPPE, STON1, YPEL2, GADD45B, INHA, TMEM139, SLC2A12, TCAF2, SYT2, MYPN, VAV3, ARID5B, TCP11L2, SAT1, CALCOCO1, GBP2, TRIM34, YPEL5, CRISP3, CLEC7A, BTN2A1, KLF9, ZNF862, B3GALT4, PTBP2, FAT4, SLC25A18, NUTM2B, NUTM2D, LIPH, ZBED2, FAXDC2, RASSF6, SCEL, ZFP57, RORA, TTC17, H2BC21, NR4A3, STEAP4, CMYA5, TBC1D3, BDNF, HNMT, TOB1, S100P, TSSK3, GNAL, CCNG2, ZNF608, PIK3IP1, GPR146, ZNF365, AKAP3, TSPYL4, PROX2, SLC7A7, CTSO, NLRP10, ATF3, CEACAM5, DEPP1, A1CF, FXYD3, STX19, NLGN3, FRZB, EPHA4, ARSD, SERPINB7, ISLR, PTPRH, SERINC1, H2AC19, GLRX, FAT3, KRT16, SPDYA, TENT5A, MMP24, PRPF39, PDZK1, AXIN2, ATOSA, KLHL24, NDRG1, SLC2A3, C6orf15, CPVL, TP53INP1, ANXA1, MAP2, PNRC1, VTCN1, FILIP1L, LSMEM2, VGLL3, PLCXD3, PRR15L, DCAF4L1, TUBB1, DNM3, TIAM2, H2AC18, DOCK8, PCDH7, SPRR3, TTC9, LMO7, FAM43A, CD24, ARHGEF37, MUC20, ZNF610, ANKRD34A, CBLB, RAB30, EVPLL, GABARAPL1, GPNMB, FSTL3, IQCN, WNT2B, CITED2, TENT5C, PDE5A, SLC60A1, CCN2, RBM10, APOBR, MEGF11, NR4A2, IL1RN, PLLP, TNXB, SELENOP, MMRN2, RNPC3, ALPP, RHOV, ZFYVE1, AQP3, CREBRF, FOSB, HBP1, TP53AIP1, MYOM1, FNDC7, PEX39, SLITRK6, RETREG1, SYNPO, LY6G6C, SAMD9, AMY2B, HES2, STC1, GRHL3, LBH, SMN2, ZNF419, PCDHGA10, SLC22A5, FOS, AHNAK2, NATD1, RHBDD2

Column: mmc5.xlsx-RBM10_OE_downregulated-Supplementary_Table_S5_RBM10-mediated_gene_expression_changes_in_BEAS-2B_and_PC9_cells_Cutoff_P_0_05_log2FoldChange_1_KD_knockdown_OE_overexpression
Genes (30): JPH1, A2ML1, IMPA2, CPNE1, GFPT2, TMEM106C, ANAPC5, HYI, RTKN, FKBP5, MAGEC1, TIMELESS, ADCY3, RNASET2, NPM3, ALDH1L1, SHMT2, OAS3, MYO19, EPHB2, ZDHHC14, GAREM2, DOCK1, ADA, ABCB6, HDAC4, SLAIN1, MORC4, KRT6B, APEH

Column: mmc3.xlsx-Chinese_samples-Unnamed_4
Genes (318): NBPF1, NDUFV3, SCMH1, MTMR3, MON2, AMBRA1, CSNK1E, TRIM5, PAXX, ATXN1, PLEKHM2, SSH3, MVD, ABI1, HFE, PPARD, FAM13B, NFATC4, TIAL1, ANAPC10, PLEKHH3, PHF8, RALGAPB, CDK13, ADGRL2, ZNF287, TRMU, CMTM4, TFDP1, SIGIRR, HNRNPLL, ALAS1, PSME2, MARK3, KDM6A, SRSF4, BPTF, EVA1A, ENTPD6, ZNF746, ATG4B, AIG1, HNF1B, PAK4, TRIM22, SON, IDI1, EARS2, AACS, UAP1, ALG13, SNX21, GMNN, TCF7L2, CSNK1A1, MBOAT7, ZNF415, KAT8, ELMOD3, RETSAT, PRKD2, ZDHHC16, TSC22D4, PI4KB, DHRS12, STARD3NL, KIF9, ORMDL1, SPATA20, ATXN2L, LSR, SLC37A4, CAPN15, ZNG1A, SMYD5, MAPKAP1, LGALS9, EIF4H, SLC43A3, ANKS6, SPIDR, NRM, TMEM205, ERCC3, BTBD3, BRD1, PPHLN1, ATAT1, RABGAP1, TNC, EDN1, TMEM94, SYNE4, MARK2, NSMCE2, PSME3IP1, APBB2, SORBS1, HLA-A, POMGNT1, RANBP2, MKKS, HECTD1, KLC1, HYCC1, MAN2A2, LUZP1, APRT, NBPF8, RIOK3, PIN4, CENPT, DYRK1B, CENATAC, EPB41L2, LRTOMT, ZNF181, TRNAU1AP, BSDC1, PXN, MGLL, GRK2, SEMA3B, INTS14, LMO7, ARFRP1, MED20, PRDM16, RESF1, CHTOP, RPAIN, CAMLG, PDCD2, PXK, INPP5D, AKAP13, BRD2, SCAF4, KLHL2, IMMT, WSB1, UBAP2L, ZBED11, MYD88, HMGN3, FCSK, POGZ, PORCN, URM1, RGS3, PYROXD2, DEF8, IP6K2, TM7SF3, SCYL3, TTC38, OGDH, TNIK, MTERF4, WDFY3, IL4R, PSMB4, MAST4, TMEM68, NF2, SNU13, SLC29A2, E2F4, SERF2, SDHAF3, PQBP1, TYK2, PYM1, ELK1, ARHGEF40, NCOR2, NME6, C4BPA, PRRC2B, PDLIM5, DGUOK, NOTCH3, MAP3K6, RMP64, NOTCH4, ZSWIM8, GAS2L1, CERS4, NR3C1, SBNO1, PCBP2, ATG16L2, KIAA1217, PLAGL1, TMBIM1, NEXN, BAZ2A, WNK1, IPO13, TCP11L2, ABHD3, TDP1, CALU, REPS1, ARSA, MCAM, SYNE2, MAP4K4, VMO1, ZMYND8, PPP1R35, HMGCR, ATP6V0A1, PILRB, GNAS, YBX3, MFF, CEP70, SDR16C5, FUT3, ARHGEF10, CYTH1, COPS2, CDCA7L, ZNF248, PEX19, GSE1, PLSCR1, ATP5PF, RNF135, USF3, LSM14B, ENPP5, ADPRM, GOLGA4, SLC29A1, AKR1A1, ACAA1, ANKZF1, CDC42SE1, SRGAP2, C14orf93, ZBTB35, KBTBD3, U2AF1, EEF1D, PLA2G7, SRSF2, KHDC4, LIG1, GIGYF1, DGLUCY, SLC39A9, CD300LF, BLTP1, EXD2, VEZT, CORO1A, ZRANB2, LONRF3, SPTAN1, HPS4, WDR73, SLC17A9, MPHOSPH9, PTK2, ARID4B, SH3YL1, EDC3, EIF3B, STK16, TMEM183A, PHLDB2, PISD, CD46, TNRC6A, SETD4, POFUT2, CSNK1G3, TMEM98, HNRNPC, CHD3, RGL2, AP1G2, WASF3, PAIP2, DPH3, MTHFSD, U2AF1L4, DPM2, DUSP28, MATR3, SMG7, CTDSPL, ATG9A, AKT2, LRRC23, SEC24D, TNFRSF14, GIT2, RBCK1, PRKRIP1, DUSP12, PMPCB, WASHC5, SCIMP, SEMA4G, ENPP2, CD320, GLRX, EPS8L2, MFHAS1, ATP5IF1, MTHFD2, CDC27, CARD19, HNRNPH3, BCAS3

Column: mmc3.xlsx-TCGA_samples-Unnamed_4
Genes (42): CD44, CCNL2, DYRK1B, SRRM1, UBAP2L, MAP4K4, SEC24B, HIPK3, AAMDC, ACSL3, KIAA1217, TLK2, CFLAR, MPHOSPH8, SLMAP, TIAL1, USP33, MYO1B, KLHL2, EXOC1, MAGIX, MON2, TSEN15, ELF2, CD46, AP1G2, MARK2, EIF4H, BTN2A1, CUTC, ST7, FBXO38, GOLGA4, CASP8, RHBDD2, CTNND1, TTC8, FIP1L1, EOLA1, SUGT1, VEZT, LSM14B
